Paper: PMC8793283
Source: Rummagene, which extracts columns of genes from supplementary tables. Genes are given as human symbols even where the study used another organism, and not in the table's order.

Column: fonc-11-802177.nxml--Reference_genes
Genes (23): ABCB1, AKR1A1, AOX1, ATP1A1, CA2, CACNA2D1, CASP1, CYP1A2, CYP2C9, CYP51A1, F2, FKBP1A, HMGCR, MAPK1, MAPK14, MAPT, MMP2, PDE5A, PRKDC, PTGS1, SCN5A, TLR9, VDR
